Gene lists read by software from the paper's tables and supplementary files (Rummagene). Names were converted to human gene symbols, whatever the organism studied; row order is not kept.

Genes (10): KRTAP9-4, LCE6A, LCE1E, GAGE12J, LCE1A, LCE1F, LCE2C, KRTAP4-12, SPRR2B, LCE2D
Column: fbioe-08-00798.nxml--Gene
Caption: SNPs and that are suspected hence of having an oncogenic role. We report in **Table 8**  TFs significantly associated with the highest number of SNPsFOXA1CTCFESR1ARLEF1ZEB1BCL11AE2F1ELF2POU2F1CEBPBGATA2MYBSP1

Genes (14): BCL11A, LEF1, MYB, SP1, E2F1, FOXA1, ELF2, CTCF, GATA2, AR, CEBPB, POU2F1, ESR1, ZEB1
Column: fbioe-08-00798.nxml--TF

Genes (16): HTN1, TM4SF1, C8G, DGCR8, TLK1, LYL1, SCAF8, CRCT1, INS, CDH23, MBNL3, NKX2-1, CD2AP, SFN, CELA3A, PCDHGC3
Column: fbioe-08-00798.nxml--Target

Paper: PMC7417307
